Paper: PMC12603042
Source: Rummagene, which extracts columns of genes from supplementary tables. Genes are given as human symbols even where the study used another organism, and not in the table's order.

Column: 41420_2025_2793_MOESM12_ESM.csv--gene_symbol; 41420_2025_2793_MOESM12_ESM.csv--geneName
Genes (132): ADAM19, ADCY4, ADGRG6, ADRA2A, AK5, AKAP3, ALOX5, ANTXR2, ANXA4, AOAH, ARHGAP24, ARHGEF28, ARHGEF3, ARHGEF37, ARRDC4, ATP2B1, ATP8B4, B4GALT5, BAIAP2L2, BAZ2B, BIRC3, BMPR1B, C10orf67, C14orf93, CALM2, CAV2, CDIN1, CLDN23, CNKSR3, COL16A1, COL8A1, COLEC12, CRTC3, CTNNA3, DCHS1, DDIT4, DEPTOR, DNAH6, DOCK5, DOK3, DSCC1, EGFR, EMILIN2, EML1, ENTPD1, EPAS1, ETS1, EZR, F2R, F2RL2, FLNB, FOXO1, FOXP2, GCOM1, GFOD1, GPAT3, GRAP2, HERC1, HEY1, IGSF10, IKZF1, IL17D, ILK, IRF6, KDR, KIAA0319, KIAA1549L, KIF13B, KIFAP3, KLF6, LBH, LIMA1, LPAR1, LURAP1L, MAD2L1, MDGA1, MEDAG, MFHAS1, MITF, MN1, MTCL1, MUSK, MYZAP, NEDD9, NID2, NR3C1, NTN4, PDE4DIP, PDLIM5, PDZRN3, PGCKA1, PHTF1, PIK3AP1, PIP4K2A, PITPNB, PLCL1, PLXNA2, PRUNE2, PTGER4, PTK2B, PTPN14, PTPRC, PYGL, RAB27A, RAC2, RASGEF1A, RBM47, RERE, RORA, RPS6KA2, SEMA3A, SEMA4D, SLC1A2, SLC47A1, SMAD3, SNTB2, SPATS2L, SSTR3, ST8SIA4, STUM, SV2C, TBC1D4, TEAD1, TEC, TMEM120B, TNFRSF11B, TNXB, TTC39A, TUBB2B, VAV3, YAP1, ZNF239

Column: 41420_2025_2793_MOESM14_ESM.xlsx-Sheet1-Gene
Genes (5): GAPDH, MYH6, MYH7, MYL2, MYL7
